Paper: PMC6461828
Gene lists read by software from the paper's tables and supplementary files (Rummagene). Names were converted to human gene symbols, whatever the organism studied; row order is not kept.

Column: 41416_2019_406_MOESM1_ESM.docx-1-Gene
Caption: underwent right hemi-hepatectomy for resection of CRLM (n = 62; for characteristics see Table **1**)  Supplementary material - clean
Genes (12): ACTB, EGLN1, EGLN2, EGLN3, EPO, GCK, PDK1, PDK4, PFKL, PPARA, PPARGC1A, UCP2

Column: 41416_2019_406_MOESM1_ESM.docx-1-Synonym
Caption: underwent right hemi-hepatectomy for resection of CRLM (n = 62; for characteristics see Table **1**)  Supplementary material - clean
Genes (7): EGLN2, EPO, GCK, PDK1, PDK4, PFKL, UCP2
